Paper: PMC8916685
Gene lists read by software from the paper's tables and supplementary files (Rummagene). Names were converted to human gene symbols, whatever the organism studied; row order is not kept.

Column: v1.xml-Table_1-ARE_Target
Genes (23): CCL2, CCL5, CCNB2, CCND1, CCNE1, CD274, CXCL1, CXCL2, CXCL3, CXCR4, EGF, IL10, IL13, IL4, IL6, MCL1, MMP12, MMP2, MMP9, MT-CO2, MYC, PDCD4, TNFRSF10B
